Gene lists read by software from the paper's tables and supplementary files (Rummagene). Names were converted to human gene symbols, whatever the organism studied; row order is not kept.

Genes (118): ALYREF ANAPC7 ANKHD1 ANKRD17 ARCN1 ASXL1 ASXL2 ASXL3 BAP1 BRCA1 C1QBP CAD CAMK2D CBX3 CBX5 COPA COPB1 COPB2 COPE COPG1 COPG2 COPZ1 DIDO1 DNAJA1 DNAJA2 E2F1 EEF2 EFTUD2 ELF2 ELOC FHL2 FOXK1 FOXK2 GCN1 GNAS GOPC GRN H2AC20 H2AC4 H2BC3 H4C1 HADHA HAT1 HCFC1 HCFC2 HDAC1 HIF1A HMGB1 HSPA1A HSPA2 HSPA9 HUWE1 INO80 IPO4 IPO5 ITPR3 KDM1B KDM6A KLF5 KMT2C KPNA1 KPNA2 KPNB1 MAGED2 MAP4 MBD5 MBD6 MCRS1 MYC NAP1L1 NAP1L4 NPM1 OGT PARP1 PCMT1 POLR2B PPM1G PRPF8 PRPS2 PSMC2 PSMC4 PSMC5 PSMC6 PSMD11 PSMD2 PSMD3 PSMD7 PSME3 PTEN RB1CC1 RBBP4 RBBP7 RCN2 RPL24 RPS10 RPS12 RPS15 RPS23 RPS27A RUVBL1 RUVBL2 SF3B2 SFN SNRPA1 SP1 STK11 TNPO1 TP53 TUBA1C UBC UBE2O VCP YWHAB YWHAE YWHAH YWHAQ YWHAZ YY1
Column: CAS-116-1579-s001.docx-0-Interactor

Genes (22): ANAPC7 BRCA1 ELOC GOPC HSPA1A HSPA2 HUWE1 PSMC2 PSMC4 PSMC5 PSMC6 PSMD11 PSMD2 PSMD3 PSMD7 PSME3 RB1CC1 RPS27A RUVBL2 UBC UBE2O VCP
Column: CAS-116-1579-s001.docx-1-Interactor

Paper: PMC12127097
